Gene lists read by software from the paper's tables and supplementary files (Rummagene). Names were converted to human gene symbols, whatever the organism studied; row order is not kept.

Genes (6): GPR55, TRPV1, FAAH, GAPDH, CNR1, CNR2
Column: ijms-26-01143.nxml-Table_1-Gene

Paper: PMC11818735
